Paper: PMC8012539
Source: Rummagene, which extracts columns of genes from supplementary tables. Genes are given as human symbols even where the study used another organism, and not in the table's order.

Column: Table_1.XLSX-TargetScan7-Target_gene
Caption: open-access databases including TargetScan ver. 7.2 and miRanda ver. 1.9. Among the potential candidates (**Supplementary Table 1**)  Click here for additional data file
Genes (1035): A1CF, ABCA1, ABCB11, ABCC4, ABHD2, ABHD5, ABI2, ABL2, ACADSB, ACAP2, ACBD5, ACER3, ACSL3, ACTR3, ACVR1C, ACVR2B, ADAM10, ADAM12, ADAM17, ADAM19, ADAM23, ADAM9, ADAMTS18, ADAMTS19, ADAT1, ADGRL1, ADM, AFG1L, AGO1, AGPAT3, AGPAT5, AKAP7, AKIRIN1, ALDH5A1, ALX4, AMMECR1, AMOT, ANK2, ANKIB1, ANKRD11, ANKRD34C, ANKRD52, ANKRD63, ANKS1A, ANKS1B, AP5M1, APC, APOOL, APP, ARB2A, ARF6, ARFGEF1, ARHGAP21, ARHGAP26, ARHGEF12, ARHGEF26, ARID2, ARID3A, ARK2N, ARL4C, ARL5B, ARL6IP6, ARMCX2, ARMH4, ARPC3, ARPP19, ART3, ASCC3, ASPN, ATAD2B, ATF2, ATL3, ATOSB, ATP10A, ATP11C, ATP1A2, ATP5F1A, ATP9A, ATPAF1, ATXN7, AURKA, AZI2, B4GALT1, B4GALT4, BAK1, BAZ2B, BBX, BCAT1, BCL7B, BCR, BFAR, BHLHE22, BHLHE40, BICD2, BICRAL, BID, BLOC1S2, BLTP3B, BMAL2, BMP2K, BOD1, BOD1L2, BRWD1, BRWD3, BTBD7, BTG1, BTLA, C15orf61, C1GALT1, C2CD2L, C2CD5, CACNA1C, CACNA2D1, CACNB4, CAMK2A, CAMSAP1, CAMSAP2, CAPZA1, CAPZB, CARM1, CARMIL1, CASTOR2, CASZ1, CBX8, CCAR2, CCDC171, CCDC28A, CCDC50, CCDC6, CCN2, CCND2, CCNJ, CCNJL, CCNL2, CCSER2, CD200, CD38, CDC6, CDC73, CDH11, CDH2, CDH20, CDH4, CDK13, CDK2AP1, CDK5R1, CDK6, CDK8, CDKN1C, CDR2L, CEBPG, CELF1, CELF2, CELSR1, CEMIP2, CEP350, CEP41, CEP57L1, CHAC1, CHAF1A, CHD1, CHD5, CHFR, CHIC1, CHORDC1, CHST2, CHST3, CHSY1, CILP, CIPC, CISD3, CKS2, CLASP2, CMTM4, CNR1, COL10A1, COL11A1, COL19A1, COL1A2, COL22A1, COL5A1, COL9A1, COMMD8, COPS2, COPS7B, CORO1C, COX5A, CPEB2, CPEB3, CPEB4, CPED1, CPM, CPPED1, CPSF2, CREB1, CREBBP, CREBL2, CREBRF, CREBZF, CSNK1G1, CSRNP2, CSTF2, CTDSP2, CTH, CTNNBIP1, CTNND2, CTTNBP2NL, CXADR, CYRIB, DAB2, DAPK1, DCAF7, DCBLD1, DCBLD2, DCDC2, DCLK1, DCUN1D1, DCUN1D3, DDHD1, DDR2, DDX17, DDX3X, DDX3Y, DDX52, DENND5B, DEPDC1, DEPDC1B, DERL2, DFFB, DGKH, DHX40, DIDO1, DLG4, DLG5, DMD, DMRT3, DMXL1, DNAJA2, DNAJB5, DNAJC21, DNAJC24, DNMT3A, DOCK11, DOCK4, DRAM1, DST, DUSP5, DYRK1A, E2F7, EAF1, EDEM3, EDRF1, EHD1, EIF2S1, EIF3A, EIF4E, EIF4E3, EIF4G2, EIF5, ELAVL2, ELAVL3, ENC1, ENOX1, ENPEP, EP300, EP400, EPAS1, EPC1, EPC2, EPG5, EPHA2, EPHA5, EPHA7, EPS15, ERBB4, ERC2, ERLIN1, ERMP1, ERO1B, ESCO1, ESR1, ESRP1, ESRRG, ESS2, ETF1, ETNK1, ETV3, EVX2, EXT1, EYA3, EZH2, FA2H, FAF1, FAM169A, FAM199X, FAM47E-STBD1, FAM53C, FAM8A1, FANCA, FAXC, FBXL19, FBXL20, FBXO11, FBXO28, FBXO42, FBXW2, FGD1, FHIP1A, FIGN, FLVCR1, FNIP1, FOSL2, FOXJ3, FOXN1, FOXP2, FRAT2, FRMD4B, FUBP1, FUT9, G2E3, G3BP2, GAB3, GABRA4, GAD2, GALNT10, GALNT7, GAN, GARIN1B, GATA4, GBP3, GDF11, GFI1, GINM1, GJA9, GMDS, GMEB1, GMFB, GMNC, GNA13, GNPNAT1, GOLGA3, GPALPP1, GPC4, GPR12, GPR146, GPR161, GPR52, GPSM1, GPSM2, GRAMD1C, GRAP2, GRB10, GREB1, GREB1L, GRHL3, GRIN2A, GRIN2B, GRSF1, GSK3B, GSR, GTF2A1, GTF3C2, GTPBP8, HAO1, HAPLN1, HAS2, HAS3, HECTD3, HECTD4, HELZ, HEPHL1, HGF, HINT1, HIPK1, HIPK2, HMBOX1, HMGA1, HMGA2, HNRNPUL1, HOMER1, HOOK1, HOXA5, HOXA9, HOXC9, HOXD13, HOXD4, HPGD, HS2ST1, HS3ST3A1, HS6ST1, HSDL2, HSPA13, HSPA4L, HSPA8, HTR2A, HTR2C, ICE1, ICOS, IGF1, IGSF10, INHBA, INHBB, INSYN2B, INTS2, INTU, IPMK, IPO7, IPPK, ITGA5, ITGA6, ITGB8, ITPR1, ITPRID2, ITPRIP, ITPRIPL1, JAG1, JAKMIP2, JARID2, KAZN, KBTBD8, KCMF1, KCNE4, KCNH7, KCNJ2, KCNK1, KCNN3, KCNQ4, KCNS2, KCTD16, KCTD18, KCTD20, KDM6A, KIAA0319L, KIAA1549L, KIAA2013, KIF21B, KLF10, KLF4, KLF7, KLHL15, KLHL18, KLHL24, KLHL28, KLHL42, KMT2C, KMT5A, KMT5C, KPNA2, KPNA3, KPNA5, KPNA6, KYAT3, LARP1, LARP4, LARP4B, LCOR, LEF1, LETM1, LHFPL4, LHX1, LIF, LIFR, LIG3, LIMS1, LIN28B, LINGO1, LLPH, LMAN1, LMBRD2, LMLN, LNPEP, LNX2, LOXL2, LPAR3, LPP, LRCH1, LRRC2, LSM11, LSM12, LTBP1, MAB21L1, MAEA, MAN1A2, MAN2A1, MAP1A, MAP1B, MAP2, MAP3K1, MAP3K2, MAP3K9, MAP7, MAP9, MAPK6, MARCHF11, MARK1, MAT2A, MATR3, MCC, MCL1, MDN1, MED12L, MED13L, MEF2C, MEGF9, MEMO1, METAP1, METAP2, MEX3B, MFAP3, MFAP3L, MFHAS1, MFSD6, MIB1, MICAL3, MIER3, MIMS1, MINDY2, MINPP1, MITF, MKNK2, MLEC, MLLT3, MMP14, MMP16, MNAT1, MNX1, MOB1A, MPRIP, MRAS, MREG, MRTFB, MSANTD1, MSMO1, MSTN, MTARC1, MTDH, MTFMT, MTM1, MTPN, MTX2, MXI1, MYCBP, MYLK3, MYO5B, MYO9A, MYPOP, NAA15, NAB1, NABP1, NACC2, NAGPA, NAMPT, NAP1L5, NATD1, NAV1, NCAM2, NCEH1, NCOA4, NDFIP2, NEK10, NEK6, NEMP1, NETO1, NEXMIF, NFE2L3, NHS, NHSL1, NID1, NIPA1, NIPAL2, NIPBL, NKRF, NKX2-5, NKX3-1, NLGN1, NLK, NOP9, NOVA1, NRAS, NRG2, NRIP1, NSD2, NSD3, NSUN3, NTN4, NUAK2, NUDT11, NUP153, NUP210, NUP50, NUS1, NWD2, NXPE3, OAF, OCLN, ONECUT3, OSBPL11, OSBPL2, OSTM1, OTUD1, OTUD4, P2RY1, PAG1, PAIP2B, PAK1, PAK2, PALM3, PAN3, PARL, PATZ1, PAWR, PAX5, PCDH18, PCNX1, PDCD10, PDE3B, PDE4B, PDE4D, PDE7A, PDHB, PDHX, PDIK1L, PELI2, PEX13, PFDN4, PFKFB2, PFKFB3, PGM2L1, PGR, PGRMC2, PHAF1, PHAX, PHF20L1, PHF21A, PHF3, PHF6, PHLDB2, PHTF2, PIAS1, PIGO, PIGU, PIK3C2A, PIK3CB, PIK3R3, PIM1, PIM3, PITPNC1, PJA2, PLBD2, PLCB1, PLCL1, PLCXD3, PLEKHG1, PLEKHH1, PLOD2, PLXNA2, PMAIP1, PNRC1, POLR3G, POM121C, PON1, POU4F1, PPARGC1B, PPM1H, PPP1R15B, PPP1R3D, PPP2R2B, PPP2R5A, PPP3CB, PPP3R1, PPP4R1, PPP6C, PRELP, PRKAA2, PRKAG2, PRKCD, PRKCQ, PRKG1, PRR5L, PSD3, PTBP3, PTCHD1, PTEN, PTGS2, PTP4A1, PTPN13, PTPN3, PTPN4, PTPRD, PURA, PWWP2A, PXYLP1, PYGO1, RAB11A, RAB11FIP1, RAB21, RAB31, RAB3IP, RAB5IF, RANBP10, RANBP9, RAP1A, RAP1B, RAP2C, RAPGEF6, RASAL2, RASGEF1A, RASSF3, RB1, RBM12B, RBM20, RBM23, RBM24, RBM46, RBM47, RBMS1, RCBTB1, RCN1, RCN2, RCOR1, RCSD1, RDH14, REEP3, REEP4, RELCH, RESF1, REST, RFK, RFX3, RFX7, RGS17, RGS4, RHOQ, RHOU, RIMKLA, RIPPLY3, RLF, RNF141, RNF213, RNF6, ROCK1, RORA, RP2, RPGR, RPRD2, RPS6KA2, RPS6KA6, RSPRY1, RTF1, RTN1, RWDD4, RYK, SACS, SALL1, SAMD12, SAMD8, SAP30, SAR1B, SASS6, SBNO1, SCAMP1, SCML4, SCN5A, SEMA6D, SENP5, SERBP1, SERP1, SERTAD4, SESN3, SFT2D3, SFXN1, SH3D19, SH3PXD2A, SH3RF1, SHC4, SHH, SHISA9, SHTN1, SIRAL1, SIRAL2, SKP2, SLA2, SLC10A4, SLC12A2, SLC16A10, SLC16A6, SLC17A6, SLC19A2, SLC1A1, SLC22A23, SLC24A4, SLC25A16, SLC25A20, SLC25A37, SLC26A4, SLC26A9, SLC2A13, SLC2A14, SLC2A3, SLC30A7, SLC33A1, SLC35A3, SLC35E2B, SLC35G1, SLC38A1, SLC38A2, SLC38A9, SLC45A4, SLC4A4, SLC6A15, SLC6A6, SLC71A1, SLC7A11, SLC9A2, SLCO5A1, SLX1A, SLX4IP, SMAD1, SMAP1, SMARCA5, SMS, SNN, SNTG1, SNX30, SOCS5, SOCS6, SOCS7, SOSTDC1, SOX17, SOX5, SOX6, SPOCK2, SRCAP, SRGAP1, SRI, SRP19, SRSF11, SSPN, SSX2IP, ST18, ST3GAL6, ST6GAL2, ST8SIA4, STAC2, STK39, STK4, STMN1, STOX2, STRADB, STRBP, STT3B, STX7, STXBP5, STYX, SULF1, SYNCRIP, SYT10, SYT2, TAB2, TAB3, TAF13, TAF9B, TANC2, TAOK1, TASOR, TBC1D12, TBC1D13, TBC1D15, TBC1D30, TBC1D4, TBL1XR1, TCF12, TCF4, TCF7L2, TENT2, TENT5C, TET1, TET2, TET3, TEX26, TFAP2A, TFAP2C, TFAP2E, TGIF2-RAB5IF, THAP1, THAP2, THRAP3, THSD7A, TIAL1, TIMCC, TLCD4, TM4SF18, TMC7, TMCC1, TMEM106B, TMEM135, TMEM178B, TMEM184B, TMEM200B, TMEM248, TMEM260, TMEM33, TMEM64, TMEM68, TMEM86A, TMPPE, TMTC3, TNKS2, TNPO1, TNRC6A, TNRC6B, TNRC6C, TOB1, TP53INP1, TP53INP2, TPD52, TPPP, TRAF3, TRERF1, TRIB2, TRIM71, TRPC3, TRPC6, TRPM6, TRPS1, TRPV3, TSC22D2, TSC22D4, TSLIG3A, TSLIG3B, TSPAN5, TSPYL4, TTC13, TTC28, TTPAL, TUB, TUT4, TWF1, TXNL1, UBA2, UBE2D1, UBE2E2, UBE2G1, UBE2H, UBE2J1, UBE2K, UBE2QL1, UBE2W, UBE3A, UBE4B, UBN2, UBR1, UBR3, UBR4, UBTD2, UBXN7, UCK2, UGGT1, UGT8, ULK1, ULK2, USF3, USP15, USP25, USP27X, USP3, USP37, USP49, USP53, USP9X, VAMP1, VANGL2, VDAC1, VGLL4, VLDLR, VPS33A, VPS37B, VPS4A, VSIG10, WAPL, WEE1, WIPF2, WNK1, WNK3, WNT5A, WWP2, XKR4, XPR1, YIPF4, YPEL1, YTHDF3, YWHAE, ZBTB10, ZBTB16, ZBTB18, ZBTB20, ZBTB37, ZBTB38, ZBTB7C, ZC3H7B, ZCCHC2, ZCCHC24, ZDHHC18, ZDHHC20, ZDHHC6, ZDHHC7, ZEB2, ZFC3H1, ZFHX3, ZFHX4, ZFP36L2, ZFX, ZIC5, ZKSCAN1, ZKSCAN8, ZNF106, ZNF148, ZNF217, ZNF275, ZNF385B, ZNF410, ZNF451, ZNF462, ZNF469, ZNF516, ZNF598, ZNF608, ZNF652, ZNF662, ZNF697, ZNF710, ZNRF3, ZPR1, ZSWIM5, ZSWIM6
